Paper: PMC5464884
Source: Rummagene, which extracts columns of genes from supplementary tables. Genes are given as human symbols even where the study used another organism, and not in the table's order.

Column: oncotarget-08-33487.nxml--Antibody
Caption: Refine Detection kit (Leica Microsystems, Melbourne, Australia), with antibodies for CD5, CD10, CD20, BCL2, BCL**6**  List of antibodies used for immunohistochemistryCD2CD3CD4CD5CD7CD8CD8βCD10CD20BCL2BCL6MUM1/IRF4MYC
Genes (9): BCL2 BCL6 CD2 CD4 CD5 CD7 CD8A MME MYC
